Paper: PMC4152335
Gene lists read by software from the paper's tables and supplementary files (Rummagene). Names were converted to human gene symbols, whatever the organism studied; row order is not kept.

Column: pone.0106740.pdf-1-Unnamed_0
Genes (9): MND1, MSH2, MSH4, MSH5, MSH6, RAD21, RAD51, REC8, SPO11
